Paper: PMC8470953
Source: Rummagene, which extracts columns of genes from supplementary tables. Genes are given as human symbols even where the study used another organism, and not in the table's order.

Column: nanomaterials-11-02385.nxml--Symbol
Caption: Analysis (IPA, http://www.ingenuity.com, access data: 1 July 2021), as shown in Figure 1 and **Table 1**  Ingenuity Pathway Analysis-based profiles of ROS generation, glucose metabolism disorder, and ATP synthesis related factors of HEK293 cells treated with MNPs@SiO2(RITC)1.0 μg/μLALBAPOA1APOEATP5F1CBCL2BCL2L11CATCD44C4A/C4BCYP19A1CYP2C9CYP2E1EGFREPOFABP3FN1FLT1GLSHNF1AIGF1RITGB3IFNAR1JUNMAPTMEF2DNR3C1NR4A1NOD2PPARAPPARDPTENPMLPRKCAPRKCBPKLRSLC1A2SLC2A2SLC2A4SLC7A11SSTR1SRCSNCA3-hydroxybutyric acidacetoacetic acidcitric acidglycineasparagineaspartic acidcysteineglutamic acidglutamineleucinelysineserinetyrosinelignoceric acidoxalacetic acidpyruvic acidsuccinic acid
Genes (41): ALB, APOA1, APOE, ATP5F1C, BCL2, BCL2L11, CAT, CD44, CYP19A1, CYP2C9, CYP2E1, EGFR, EPO, FABP3, FLT1, FN1, GLS, HNF1A, IFNAR1, IGF1R, ITGB3, JUN, MAPT, MEF2D, NOD2, NR3C1, NR4A1, PKLR, PML, PPARA, PPARD, PRKCA, PRKCB, PTEN, SLC1A2, SLC2A2, SLC2A4, SLC7A11, SNCA, SRC, SSTR1
